Paper: PMC12234789
Source: Rummagene, which extracts columns of genes from supplementary tables. Genes are given as human symbols even where the study used another organism, and not in the table's order.

Column: 41467_2025_61560_MOESM3_ESM.xlsx-Supplementary_data_1-Only_Hypoxia
Genes (972): SLC43A2 FCRLB KLHL5 SMNDC1 MED15 TRIP10 E2F7 TAAR9 MFAP1 UBA6 C3AR1 SYCP3 EGLN1 PANX1 FETUB NLRP3 CLK3 DUSP22 CDKN2A PNPLA8 N4BP2L1 EIF4EBP3 ARID3A SERTAD2 TCEA2 CNKSR3 SYP UBALD2 CLN3 IL1RN PIM3 SQLE TRPM4 UGP2 RHOQ CHI3L2 CYTIP CD38 SLC75A1 PLOD2 TP53BP2 PBX4 BCAT1 CDK5RAP2 GRIK1 LCOR SLC2A5 CSNK1E TMEM120A PSD4 CA12 DCST1 SLC39A1 WDR33 NCCRP1 TRPT1 ABL2 CXCL9 RGS1 RHOF MYL5 CCL23 NCF2 TGM2 PTK2B GBP2 GEM PDPN NUPR1 SEC61G HLA-G ENC1 PHLDA1 NFIL3 ZC3H12B PHLDA2 TMEM248 LTN1 RIT1 PPP3CC RHBDF1 PCGF2 PLP2 PRG2 MID2 C8B TPD52L1 FURIN RNF144B COL25A1 CCL5 SCG5 ACOT11 CREB1 LCN8 HMG20B SMAD7 KLHL28 RFLNB AARS2 CCM2 SOD2 NCF1 TESK2 GPR68 TMEM268 TMEM33 RIOK3 CACNG5 TAS2R40 ACVR1B MLLT6 TMEM51 HMGCS1 NLRP4 RP2 PPP1R15A NFKBIZ APOBR STK4 NFKBID ATP13A2 PRKD2 ZNF436 RUSC2 MFAP5 PEDS1 TRAF3IP2 IFNGR2 TMTC1 CD300A NOD2 DLGAP4 SUGCT PCNX1 PPP2R1B PTGES CCL3 HILPDA RAI14 SLC2A6 VGLL1 ADAM8 POC1B TRIM69 BCL9L DENND5A RRAGA MYO1G GGTLC1 SERPINB8 ISG15 CHRM5 RLF SLC41A2 NDP UBE2Q2 ELL2 ZKSCAN1 KLHL21 ZFX C16orf78 H2AC20 OR2A14 BAALC PEA15 DDA1 TNIP2 C1QB PTGER4 EML2 ADAM19 SERTAD1 CAMSAP2 TUT1 PDLIM1 TCEAL9 SELENOS MMP3 CCL20 PIAS3 JMJD7-PLA2G4B FRMD8 WDR83 IVNS1ABP RABGEF1 LEP EML3 CFB KRT83 BTLA GRK1 HCAR3 MVD MT2A VPS37A HMCES CD79A RALGDS TBC1D9 ANO6 PAM GULP1 NT5E NXF1 RCSD1 ANKRD22 MMP10 BMP1 PILRA MT3 ELL CFLAR ACKR3 JAG1 OR7C1 BUD13 GPAT4 PHF11 TEX44 FOSL2 COL9A2 ELOVL2 MPZ ZC3H13 CCL1 ENO3 IL2RA SEMA4A APBA3 SBNO2 SIK1 DUSP4 MAFF HES4 PMEPA1 BATF3 CXCR4 BIRC3 FANCG CLDN14 RXRA GPR84 PKD2L1 MSMO1 IL6 TREM1 MTERF1 IDI1 ULK2 RNASE1 GARRE1 CIAO2B GTPBP2 GNLY SLC15A4 MSANTD3 WIPI1 IL10RB ATP1B1 IFT122 IL5RA IL2RB BHLHE40 BIN1 SMARCD3 UBD ALKBH5 AKAP10 GRAMD1A NKG7 CLDN2 ZC3H12A IL27 SNX33 DDX59 CEP72 ABI1 PLCD1 GC GRAMD2B PHTF2 CENPS-CORT STAT5A TNFAIP2 RAB13 GIMAP8 RASSF7 PTPRN MINDY4 PLIN2 CFAP36 NDEL1 TLCD3A SERPING1 ITGB7 GZMK NR4A3 MB21D2 KRT15 RBM24 ABTB1 TERF1 KLC1 HAMP EPB41L3 TUBB3 POMZP3 NPY5R ECM1 CLN5 KIF3B NKIRAS2 ZBTB7B MICB ALKBH6 SLAMF1 DESI1 GPR183 ANG ERO1A PLEKHM1 FAM13A CMKLR1 FGD3 SLAMF9 PSTPIP2 LRRC32 TM4SF1 GRAMD2A NFATC1 SLC28A2 GADD45A SRGN IDO1 PIM1 ACOX3 CDKL4 SERINC2 MTMR3 SPAG4 SEMA4D ITPRIP DAXX ABCG1 UPB1 TMEM234 ELF4 PIM2 MT1H OSBPL5 CST6 KLF6 MAP3K8 GZMA RYR1 PLAGL2 TMUB1 H1-10 EPS15 DPYSL3 CSF3 PIK3CB TREML4 MAL2 LINGO2 ITGA5 SLC6A13 TJP2 IDS EGR1 NEMP1 SERPINE2 FBXL20 WDR54 CDK18 SPG11 PPP4C CDK7 IGF2BP2 FADS3 FANCE PLAUR RHOG PLXNA3 MT1F RBPJ SCD CYRIA OGDHL SMAD2 SERPINE1 GCLM PVR PLTP IL1R2 NFKBIA FLT4 CYB5R2 AGO2 TXNDC2 VAMP1 TRAF1 GLIPR1 KDM3A MOB3A DYRK3 ZNF586 ART4 MTMR11 JOSD1 CCDC24 AVL9 NOTCH2 DNAAF1 EHD1 YEATS2 OAS3 ACAP1 UNC119 CYP26A1 NFAT5 TMEM140 CYP4F22 OR4F17 COX20 ZFP36 SLC35E4 CACNB4 ADAM17 FAH LAG3 CD80 CHMP1B PPARD PTEN XIRP1 ICAM1 CXCL8 CYP27B1 KDM5B TIPARP SIRT7 MYEOV CASP1 MCL1 ADSS1 CANT1 AMPD3 SPP1 ARL8B RAF1 MRGPRX1 SUSD6 ANKRD37 ASAP2 SMPD2 PLAGL1 HPCA SIN3A TNFAIP6 RELB FGF11 CRISPLD2 GBP1 DTX2 RFTN1 ACVRL1 INSIG1 VHL SH2D2A MGRN1 KDM5C CAVIN1 SULT1C4 ARHGAP10 G0S2 GARNL3 NAP1L5 RNF4 CD48 DLG3 PPP4R2 SERPINB1 DUSP6 FKBP6 TEX10 UBE2H STK10 HBP1 GNAI3 B3GALT4 PQBP1 MACF1 OSM EDN1 TSLIG2 DHRS13 C3 NCK2 IL17A ZNF654 FOXO3 SLC2A14 TRIM36 USP11 ARFGAP3 PANX2 ADAM30 GPSM3 BIRC2 SLCO4A1 SLC35D2 CD83 RORA NRIP3 LZTFL1 SYT11 PHACTR2 CD27 ZNF277 MT1A ALOX15B OR4K13 SPTY2D1 SYNM MAP2K1 ARIH1 TSC22D4 LAD1 RAC1 ADM ETS1 TMEM106C PLK3 HSDL1 SMPD4 SPRING1 DOCK6 CDKN1B RAB11FIP5 NFKB1 ERICH1 PLPP6 NARF ANKZF1 PI4K2B SERPINB2 IRAK2 ADAMDEC1 PTPN1 NCKIPSD SLC35E1 NINJ1 H2BC5 FGF14 CLCF1 SELENOW SYTL3 H2BC21 YRDC CDCP1 MTHFS STARD8 MCOLN2 CREG1 CASZ1 EPS15L1 APOO ATF3 UBXN2A P4HA2 RBFOX2 GNA15 PTTG1IP IL24 ATF5 CCL3L1 VKORC1 INHBE PCGF1 SLC7A11 NUDT18 SDC4 SHB TMEM44 H2AC18 WFDC8 CD40 PFKFB3 IFNAR1 DLK2 MINDY3 GLTP IL1A OPTN ZNF442 DHDH CTBS FNDC3B BNIP3 SPG7 MLLT11 HSPA1B DUSP5 ARRDC3 MTF1 MIB2 NFKBIE IRF7 RIPOR2 STAG2 MYO1B MIMS1 CXCL2 COL11A2 SIGLEC10 ELAPOR2 ZBTB17 ARID5B GPBAR1 CDC42EP1 IL32 EFEMP2 WNT5A TMEM41B DEPP1 ZSWIM8 ADCY8 TNF CNNM4 KRT84 SDF2 TOMM34 SLC11A2 SEMA4B CHST7 MAPRE3 PHLDB1 SLC2A3 HMOX1 DCTN4 MYO1E OLR1 MOB2 LGALS13 GPR152 DNAJB9 TNIP3 SPRR2A CCL18 SLC1A2 ADCY3 GNAT2 SUGT1 CRELD1 TMEM9 PNMA1 ARHGEF2 MAP4K2 ATG2A MMP1 ASMTL BCL3 MXD1 NBN CYP2S1 SPRED2 EEF1AKMT3 KANK1 BTG1 STK35 CD82 NDRG1 CD55 NES GSDME ALPK3 PITPNM1 BEND5 TM4SF19 TMEM45A DNAJC12 TNFSF14 BTG2 CRKL UGT1A1 RRAS CSF1 TXNIP ZFYVE1 SYT2 DPP4 SLC67A1 GAB2 BCKDK TNFAIP3 STX16 ITPR3 RYBP VCY BNIP3L DRC9 HELZ2 B4GALT1 SULF2 TNFRSF9 LRRFIP2 MPZL1 HERC4 PLAC8 HSD11B1 GREM1 LDAF1 QSOX1 EYA1 CTTNBP2NL DPCD SIK3 APBB3 TMT1B S100A3 STX12 SNIP1 RELL2 ANKRD1 ANPEP HSPA6 SIPA1L1 ANP32D CD300LB S100A13 KHNYN PDCD10 KYNU FGF8 NACC2 CLIC3 MAFG MMP7 RCAN1 TTF1 NFE2L3 ARID3B CNOT10 STAT4 RNF24 NOX3 ZNF160 C17orf58 ITGB8 CSF2 PLEKHG2 WTAP OLIG2 IL1B GCH1 PTGS2 DCANP1 CACNA1G OPRM1 CIC REL C22orf42 ZMYND8 SEC14L2 TNFSF9 DYNC2I1 EPHX3 MSC IRAK3 ATP8B2 CCR7 NAA60 SLC43A3 SCHIP1 KCNN4 SPAG9 RAB33A SIVA1 WBP1L BID SAXO5 ARL5B ZNF394 BTG3 TSKU SMS TNS1 LILRA3 TGIF1 UBE2O GBE1 APOBEC3H KYAT3 ACP3 PMM1 IGFBP6 IFNAR2 TYMS VMO1 IL23A UBP1 ZDHHC9 TSPAN31 IFT43 MEAK7 EMP3 TMEM8B TAGLN3 CDC42EP4 DGUOK DIXDC1 VMA22 CSRNP1 POLD4 WHR1 AGPAT2 PSD3 RASGRP1 MAPK7 F3 GPC3 MT1X PEDS1-UBE2V1 METRNL SAMSN1 TIMP1 EMILIN1 TUBGCP2 GCGR ZNF395 TMEM63B APAF1 DCUN1D3 LSS ADAP2 CXCL1 PGAM4 DEDD2 RGS16 DDX50 ISG20 ANTXR2 PI3 TMEM74B ILDR2 USP38 NECTIN2 MMP14 STARD5 TINF2 TUBG2 FCGR2A AKAP3 RASSF5 TAS2R8 C2CD4B RGL2 NBPF15 MACROH2A1 ADIPOR1 BCL2L2 ARHGAP30 ZNF8 ADORA2A SCAF4 CASP4 ZP3 CD247 IRF8 LGALS3 LAT TDRD7 PF4 CDKN1A PFKFB4 LDLR TMF1 LONRF1 PROCR KRTAP10-10 MOAP1 CLDND1 SLC16A6 SACK1E MFSD12 BCL2A1 ARLN RARA ROPN1 SLC22A7 MAP3K7CL C1orf122 RNF19B OR1S2 STAT5B NKX3-1 USP3 BLZF1 GLS IL36G DES AQP7 C2orf68 P3H3 DARS1 GZMB SLC5A3 MPO ATXN1 RIPK2 CRYBA2 EDEM1 B3GNT8 CST7 SLC7A5 A4GALT C2 IL18RAP STBD1 KRT20 TTN DUSP1 PIK3IP1 CXCL5 ASAP1 MMP12 XBP1 DAPK3 BANP GALNT4 FAM13C GPR132 TMEM145 PHC2 PRRG4 IL12B STX1A CHST15 FOXM1 SLC5A1 BAZ1A SLC16A3 DAZ4 TMPRSS6 CPNE6 FRY OR52A1 IL4I1 CLDN7 TBX5 PCSK6 HCAR2 SORBS1 CCDC180 MT1M CEL NEBL DDIT4 JOSD2 PXN TMEM125 CCL3L3 EAF1 CNFN INSIG2 EBI3 RAB6A RDH5 TNIP1 LGMN

Column: 41467_2025_61560_MOESM3_ESM.xlsx-Supplementary_data_1-Only_YY1_IP-MS
Genes (1573): SH3BGRL3 MATR3 MGST1 SMAD9 AKAP8 PA2G4 DDX6 BCCIP DNAJC8 OXCT1 PRDX6 HSP90AA1 HNRNPF AIMP1 CCAR1 DHRS7 ZC3HAV1 PSME1 RPL28 GNS ECH1 CMAS NDUFA13 PSMC2 COPS5 CRYZ ATP5F1C PDIA4 LRPPRC PGD ALDH6A1 DAD1 YWHAE HNRNPUL2 RRM1 SAFB2 PSMB5 CCT7 GANAB RRP7A PEX11G COPS2 SUGP2 RBBP4 HNRNPK PLXNB2 LRRFIP1 TUBB VCP RPSA ME2 NUDT21 HSPA8 UFM1 CDC73 DHX15 ILKAP RO60 ALB SF3A2 ADK DDX27 SEC11A ANXA7 CLIC4 SARS1 GPX1 LARS1 RTCA EIF3G PPIA APEH CCT8 SELENBP1 PSME3 PSMA1 B2M EIF2AK2 HBA2 F11R SFN YTHDC1 AHSA1 ATP6V0A1 INTS4 PTCD3 DLAT PPA2 FIS1 LSM8 CAPZA1 SDF2L1 COL1A1 BOP1 SEC31A IGF2BP3 CIAPIN1 ELOB RPS4X KRI1 PBDC1 SRSF10 PCBP2 DHFR PSPH VDAC2 EXOC5 PTMS GSN DPF2 ACTN1 PSMD13 GRHL2 MOCS3 MRPL19 MYO18A TRA2A CTNND1 TSFM MPDU1 TIMM13 UQCRC2 SLC25A10 SLC3A2 PARP1 AKR7A2 MYL6 CDC42 YARS1 ACLY CHTOP LZIC ERGIC3 FUBP3 CBS GOLPH3 TMEM106B USP54 PDS5B PTBP1 OGDH SEC22B NDUFB3 COPG1 LONP1 CHCHD4 SRRM1 ACO2 CHMP4B RANBP2 PFDN5 STMN1 UBTF AIP TARS2 TSLIG3B LRRC40 ADH5 RPL27 NDUFAF2 DLST MRPS33 MRTO4 PRKCSH NAPG U2AF1 API5 PGM3 RPN1 FAF2 SMARCE1 H4C16 RPS3 SSU72 CYB561 TAX1BP3 MRPL38 LARP1 CD2BP2 GNL3 XPO5 NDUFS2 GSTP1 NTMT1 HNRNPR UCHL3 MRE11 PRDX3 BLMH PSMD7 EBNA1BP2 SLC30A7 RBM12 ATP5F1E SAR1A RPL3 SF3B4 PMVK DPM1 GADD45GIP1 HINT1 QARS1 ABHD14B MCM7 CHLSN PPIH SDHA COMT PSMD5 RPL26 NDUFS1 SCFD1 PLCB4 BLVRA MAPRE1 ASPH TRMT112 DUT SNRNP200 KRT17 LRBA ECI2 EPHX1 CCT3 ZNF428 TPD52 GLO1 KRT16 SMCHD1 PSAT1 TMEM109 CLTA PTRH2 TECR EIF4E PRPF8 HNRNPAB TKT MDH1 BZW1 TRAP1 EFTUD2 DHX57 WDR1 ARPC2 NAPRT KRT9 MRPL49 RALY PARK7 NDUFB10 OR4A47 MRPL23 PHF5A ARL1 KHDRBS1 PABPC4 PRKAR2A RNASET2 NIPSNAP2 UBL5 PHGDH RTN3 RBBP6 CYCS ATP5MF IMPA2 RPS5 ILF3 SNU13 COX5B GNB2 CPS1 NACC1 EIF3D CPSF6 CENPB CHD2 EIF2S2 JPT1 HSPE1 THRAP3 ACOT7 NTPCR SLC25A11 RPS26 PHAX POTEJ COX6B1 RAB5C SUB1 RPS24 VTA1 DIABLO COPS7B TSN DYNLRB2 EIF3B XPO1 GAR1 LMAN2 MRPL4 STXBP3 TRAF4 MRPS22 RPL10 ACTR2 HDLBP GLUL G6PD TBC1D16 GTF2I QRICH1 IDH3B INTS11 RBM34 RPL23A LPP COA6 CAPZB SRP72 NUP35 ADI1 SNRPA1 TMED9 VRK1 SGPL1 PPP6C KIF5B MLEC PDHX EPRS1 SSB RUVBL1 ARL6IP5 PPIF PSMD4 NDUFA8 CUL4A SF3B6 GBF1 PHPT1 MAT2A HSD17B10 COPA CFL1 HYOU1 MFSD1 RPL10A EIF4H ARF3 AP2B1 CKS2 BMS1 RNF220 PRPF38A LAMTOR1 KRT10 MIA3 THUMPD1 ACTB EIF5B PELO GART DCK CDK11B YWHAG ABCC4 TUBB4B APOH PFN2 APPL1 UBE2N SRSF1 MRPS6 RDX SLC25A24 FKBP4 BCAP31 AP2A1 S100P SRM SMC1A UBE2V1 PPM1G FAM76B KRT7 PLS3 COPZ1 SRSF3 NFIC MGST2 RPP30 H3C13 CMPK1 MRPL45 NIPSNAP1 SCP2 GCSH DARS1 NACA RPL35 A2M IDH2 DDX17 ADAR CCAR2 RELA ATP5PD PABPC1 SMARCA4 ANLN DBT HSD17B4 RPL29 UQCR10 RPS12 PPP2R1A NCAPH SNX30 LMNB1 TPRKB PSMA7 SLC25A13 NUP210 DAP3 SRP14 VPS28 RPL32 SPCS3 HNRNPH2 SSR3 PFN1 RNF114 TCEA1 HSPA5 PDIA5 HNRNPH3 LCP1 UTRN SUCLG2 RPL5 PI4K2A PAGE1 LSM14A CAND1 NANS ACAD9 TWF1 ECHS1 CHP1 MYO5A EDC4 EDF1 PDCD6IP LDHB PSMA3 TIMM50 PRDX5 SNRPD1 HMGB2 MYO6 IPO9 SMC4 BANF1 MACROH2A1 CTNNB1 NAA50 DBI ATP5PO CSRP1 JCHAIN ARHGDIA MCM5 POLR2K HNRNPH1 RPS14 NME2 CDK5RAP3 ARHGAP40 HID1 SNRPB RPRD1B PIGT RPL37A HMGN1 RECQL MBOAT2 PSMD12 EIF2S1 KIF2A DPYSL2 IQGAP2 DDX3X MYDGF PSMB6 LIMCH1 DBN1 HIGD1A TAGLN2 DSP IARS2 PDCD6 CAPZA2 MRPL13 OCIAD1 EIF2A HNRNPM PAFAH1B3 PDIA6 LUC7L3 TSPY9 KIF23 HMBS NADK2 NME1 EEF1G LAMP2 SEC13 CCT5 TOP1 LAMTOR4 COG6 TKFC HSD17B8 EHF CISD1 PFAS ATP2A2 DDB1 HUWE1 RBM12B RPL18 RPL6 WRNIP1 HIBADH MARS1 EXOSC9 WDR77 DSTN MRPS35 RAB35 TXNDC5 H2AX EMC2 EZR DDT WDR3 RPS11 FKBP5 GLUD1 IPO7 PGM2 REPIN1 PURB ACAT1 CNPY2 RPS7 NUF2 CHORDC1 NDUFS4 NAXE EIF4A1 DPP7 SF3A3 H1-0 RAB21 ABCF1 GLYR1 PYGB NFIA GOT1 STT3A SF3B3 ATP5F1B ACADSB ARPC1B AKR1A1 ERP29 SEPTIN7 INCENP HADH EIF3F SF3B2 RPS2 CLUH SORD RPL7 MTHFD1 TRMT1 CEPT1 COG3 DCPS CNBP EXOSC7 VAMP2 VDAC3 ACY1 RPL12 EIF3H RNPEP LRRC47 ESYT1 HADHA DCXR SEC61A1 KPNB1 ARPC5 SF3A1 GCA IGF2R NUSAP1 SHQ1 DDX46 TADA2B SDHB NUMA1 ACIN1 RAB7A AIF1L RDH11 SMARCC2 CLPB MSN ACTR1A MRPL50 AP1M2 PEBP1 RPL27A USP5 TCP1 NUP62 SRSF7 CANX ARL3 FLOT2 COL3A1 KRT14 SNTB2 HSDL2 LAP3 MYH14 ETFA PSMC3 NAP1L1 CORO1A MRPL12 G3BP1 MRPS26 XPOT EIF3M PSMD11 MAPK3 ALYREF RCC2 ANP32B EIF4G1 CYFIP1 RPS13 USP14 HADHB ATAD3B CS CCT6A NUP133 LOC102724023 CD59 RAD23B AIFM1 CD9 KRT2 H1-2 TLN1 PDHB EFHD2 H2AC7 MRPS34 RPRD1A RPL31 MRPL47 CTDSPL2 HSP90B1 RHOC NDUFA2 NUFIP2 DNM2 ECI1 SCCPDH HSPA14 PPP1CC ELAC2 ACTG1 PCBD1 HEXB HAX1 STXBP1 RAB18 RPS25 MRPL37 ASCC2 NUBP2 GCN1 MRPS27 ELAVL1 UPF2 COX6C DRG1 IFT74 G3BP2 APEX1 CTSA TRNT1 SDSL EEF1B2 ATP5F1A AKR1C3 SEC23B EPM2AIP1 RAD21 TMX2 MRPL21 RPS28 SND1 GINS1 RPL34 EIF1AY SYNJ2BP MSI2 GRPEL1 RPL36 KRT8 PKP3 BYSL KPLCE SERPINB6 YY1 FLII PLIN3 PSMD2 RRBP1 FARSA RPS19 GSS FAAH CAT HCCS NOP56 CMBL TJP1 RPL13 NOSIP TPD52L2 MAP1B VPS36 PCNA CTSD SLIRP PSMC4 ATP1B3 CUL4B PSIP1 SFPQ MRPL24 STK39 NDUFA6 SRSF8 XRCC5 GMPS AHSG AIDA DUS3L CTSZ DNAJA2 PPT1 FUS ARCN1 OGA RPS27A MAP7 UFL1 NUP93 NDUFS5 SEC23A SRP9 NHP2 RPL38 ACAD8 ALDH18A1 HBD PAICS NONO ARF4 FASN MRPL33 BAIAP2 PES1 BZW2 YTHDF3 SNRPB2 HNRNPA2B1 CRTAP MCM3 XPO7 EIF2S3 RPL11 ZNF511 PRPF4 GOLM2 MCM6 NSF UAP1 DCD FARSB RBM47 ATIC PUM1 PDHA1 PTPA PRDX1 STOML2 PTPRK GRIN2B EIF5 ANXA4 H2AZ1 HAT1 SYNCRIP NUCB2 APMAP AK1 SNRNP40 TUFM GLOD4 UBQLN4 MYO1C HSPA9 DARS2 RBBP7 NDUFS8 PYCR1 CLIC1 LIMA1 PHB2 FTH1 OTUB1 OSGEP TSTD1 TOMM70 FLNA WBP11 USO1 GIT1 CD81 BLVRB SCAMP3 PFDN1 ATXN10 FAU RRS1 STK24 AHNAK EIF4G2 SF1 FTSJ3 AK2 SYNGR2 GBA1 ATP5F1D RPS21 PEX11B VDAC1 DLD ACADM SUCLG1 SRRT RPS23 SSRP1 EEF1E1 TPP1 LAMP1 THOC2 SPCS2 DDX5 LYPLAL1 HNRNPU MCM2 MYH9 AP3B1 NOL6 PDCD11 MAP2K2 ZNF326 BUD31 POLDIP3 GTPBP4 PDE1B H2AC21 RSL1D1 DNAJC2 RAB2A RBMX KPRP UTP15 PTPRM ACP1 CACYBP TRA2B DDX39B RPN2 TFRC CSTB RPS3A KRT5 DDOST ABHD10 HSP90AB1 IST1 SSR4 GOT2 RNH1 PAIP1 MRPS23 MT-CO2 CHAMP1 NUDT5 RRP9 PC RPL22 WARS1 FABP5 HDGF NAA10 UTP18 RPL15 WASF2 NUCLEOLIN SUPT4H1 EIF2B4 ATP6V1A MAP4 ACTC1 PSMB1 RPS29 PNP ATP5PB CYB5B SNRPC ACAA1 ALDH2 YWHAZ PAFAH1B1 H1-4 COX7A2 IMMT MTHFR SNX4 OPA1 MCM4 DIAPH1 EIF6 CYC1 KRT1 SNRPE CLPX SF3B5 NDUFB4 RBMXL1 NDUFA5 RPL30 EIF2B5 CCS VCX3B ETFB TSLIG3A RPS15A MCTS1 CAD CTBP1 H2BC26 ACACA GSTO1 UBE2K DECR2 STEAP2 SMARCA5 MRPL57 VCL SCYL1 CAPRIN1 MLH1 AIMP2 RPS15 SRP68 COX5A VPS29 TPM1 RSU1 SLC25A5 PRDX2 SNRNP70 EIF4A3 NDUFS3 CARS1 WDR11 MRPS17 SAMHD1 SNAP29 F5 EIF3I DCTPP1 LUC7L2 UCHL5 CDK1 EIF4B MRPL41 KRT18 PSMB7 EIF3E HARS1 HMGCS2 HMGB3 HSPH1 S100A8 ATP6V0D1 RPS16 ACAT2 NPEPPS MYL12B SNRPD3 AHCY NIPSNAP3A NCOA5 NIT2 EIF3CL DDAH1 RPLP2 RPL17 KIF4B CPT1A IREB2 EEF1D CKMT1B NHERF1 COPB1 TMOD3 NAPA MRPS25 PPP1CA SEPTIN9 MAD2L1 ZNF638 SH3PXD2A C11orf98 FAM120A PSMB2 TOP2B GEMIN8 MIX23 PDCD5 PSMC1 THYN1 SEC63 DNAJA1 GNB1 TXNRD1 PHB1 ALDH3A2 NCAM2 PSMA2 SHTN1 PPP1CB NDUFV1 RPS17 VIM PGRMC1 FAM162A FNBP1L RPL21 MYBBP1A LSR AGK ERP44 ACTR3 MTA2 NPC2 CSTF1 TPM3 DDX21 CTNNA1 MME NDUFA12 UBE2I HNRNPA3 ATL3 EPCAM SMN2 TUBA1B NHERF2 ANXA1 PCCA CIITA WDR5 COX4I1 M6PR NOP16 YBX1 PRUNE2 PSMD6 XRN2 ESD UBE2T ACO1 CLTC DAZAP1 CDK5 CPSF7 TOPBP1 RPL8 NUP205 NAP1L4 POGZ GSTM3 SNX3 RPLP1 CAP1 SBDS RPLP0 HNRNPL APRT NSUN2 DDX24 TIMM10B TIMCC PSMC6 COQ8A IQGAP1 RPS20 RPL24 SEPTIN11 RBM42 PNPT1 ACBD3 TTC17 STRAP DDX39A NUDCD2 H1-10 XRCC6 NUP160 TMED7 ACOX1 HRNR RIDA PRMT1 ARPC5L MRPS18C AGPS OLA1 SNX6 EIF3L PDIA3 SLK NENF CPNE3 HNRNPA0 NDC80 MRPS7 DHX9 KHSRP HSPD1 ATP5MK GNAS PFDN6 SLC25A3 UBE2L3 NDUFS6 UBAP2L ANXA6 EIF3A FKBP3 TBCB MRPS18A PDLIM5 SNRPF HLTF RPL4 SAFB RPS10 ACSL3 DDX19B GFPT1 RAB3D SUPT16H MRPL3 CCT2 ILF2 EPPK1 PAK4 MAP7D1 HINT2 LAS1L MAK16 EEF1A1 DSC1 PWP2 H3-3B CUL1 EIF5A TPM4 NOP58 CALML5 CYB5R3 VBP1 BUB3 COMMD10 FXR1 MAT2B HDHD2 PIP S100A11 TXNL1 STIP1 PAK3 RNF113A SNRPD2 PYCR3 RPA1 FUBP1 RPL23 IARS1 TIMM9 RFC3 FLNB ATP6V1F PGAM5 MRPS18B UBA2 CYB5A PNPO GET3 PRMT5 RPS8 RBM5 GSK3B VAPA NSFL1C ATP6V1B2 HMGB1 ZFR GIPC1 CALR ANP32A CASP14 MRPL44 LETM1 ITGB1 RPS18 SRPRB COPS6 GOLGA1 SNX2 UQCRHL COQ9 RTRAF GMPPA ERMN CDC5L GGCT PRKD1 MRPL1 PSMC5 RUVBL2 TIMMDC1 STXBP2 RPL35A VPS35 IDH1 PPA1 COXFA4 LSM7 RRP12 S100A7 RAC2 RER1 MTHFD2 ATP6V1D PRKACA RBM39 ETF1 TIAL1 ANXA2 ST13 RPS9 PPIB RPS27L NIFK TAOK3 PDXDC1 CSNK2A1 KRT6C RANGAP1 ASNS U2AF2 AKAP8L CAPN2 ACTBL2 PSMD1 RCN3 SF3B1 ARIH2 RPL36A CBR3 SUCLA2 RPL7A DDX42 NDUFB8 MRPL22 IMPDH2 SLTM RPL19 DCTN1 RFC4 EIF2B3 TTLL12 LSM6 RPL39 PFKM CAPNS1 RPL13A CORO1B DDAH2 CALU ERGIC1 FAHD1 PITPNB TOMM20 ATP1A1 OSBPL8 TXNDC17 ERH HNRNPC ATP6V1G1 PSMD3 TXN FOLH1 UGDH TSPYL5 TRIM28 PRKDC PSMD14 RAB11B EEF2 CPT2 KARS1 FH AARS1 LARP4B RAB1A PLPP1 SMC3 H3-7 RACK1 MRPS15 TMPRSS13 PTMA ENO1 PYM1 SYPL1 PRAF2 MTPN GPS1 COPS4 ANK3 H3C12 S100A9 SUMO3 SERBP1 NUDC AP2M1 PUS7 SHMT2 IDH3A MRPS31 TALDO1 BAZ1B HNRNPA1 H1-5 IPO5 SRI SYNE2 ACTN4 RBM14 COPB2 RCC1 LRRC59 POLR2H ERLIN2 LIG3 SMC2 SLC25A6 VARS1 TBL1X CTPS1 PCBP1 PUF60 GFM1 CPNE1 DYNC1LI1 MRPS9 AFG3L2 SRSF6 RPL14 GSPT2 FECH DHCR7 SKP1 PABPN1 CAMK2G EXOSC10 ACOT2 MANF MRPS16 PDAP1 AHCYL1 FEN1 PMM2 EIF2B2 PSAP COL1A2 PSMD8 DNM1L NARS1 BCLAF1 C4A SAP18 SET TIMM8B YBX3 ADNP SNX1 GSR DHX30 EIF3K EIF3J ABCF2 ARPC1A TPT1 RAN TPR MRPL43 EWSR1 DKC1 RFC2 DHX16 TBCA MYH10 MRPS14 DEK CDH1 TNPO1 NUP155 CHCHD3 RAB10 LGALS1 SEC24C ELOC PRPF19 MDH2 DDX56 SLC39A7 ABCE1 CLTB PKM ALDH9A1 CCT4 ZNF207 SSBP1 HNRNPD ARPC4 PPP2CB BRIX1 UGGT1 HNRNPDL STAU1 ACTL6A FLG2 PPP3CB CBR4 TRIM21 CSE1L PIR CTTN GDI2 H2BC12 ACADVL ASS1 BAG6 KPNA2 CHERP NDUFB7 CUL2 C1QBP FDPS HM13 TAOK1 RTCB APOC3 RBM8A UQCRB ADRM1 PSMG1 LTA4H PSMB4 DNAJC19 CTNNBL1 SOD1 NPM1 CSDE1 DNAJB1 TAF15 AQR DPP3 GRB2 DNAJB11 MZT2B SSR1 HSPB1 RPL22L1 RPS6 PACSIN2 ADSL GFM2 KPNA6 U2SURP PCK2 GRSF1 SURF6 WDR12 EIF2B1 NUDT2 IMP3 HSPA4 TARS1 RPL18A PSMA5 DDX1 CCDC47 NDUFB9 PRPS1 PURA LMNB2 DHCR24 RCN1 NASP ZC3H14 PSMD10 RARS1 GARS1 GRK2 FBL ATAD3A ZNF768 SERPINB5 PTGES3 HDGFL2 MAST4 MRPL27 NDUFV2 CNDP2 MRPL28 AACS MFGE8 PPP3R1

Column: 41467_2025_61560_MOESM3_ESM.xlsx-Supplementary_data_1-Only_TK
Genes (68): PTK2 KIT NTRK2 EPHA4 EPHA5 FER ROS1 NTRK3 SRMS FLT3 ROR2 BTK CSK EPHA1 IGF1R BLK INSR LMTK1 FGFR4 RET BMX ERBB3 PDGFRA FYN DDR2 DDR1 KDR EPHA2 EPHA6 FLT4 ERBB2 FGFR1 TNK1 RYK ALK FRK LCK PTK2B JAK2 MATK HCK MST1R ERBB4 JAK3 AXL LTK INSRR TEC LMTK2 SYK TIE1 TEK FGR TNK2 MERTK FES PTK6 EPHA3 NTRK1 PDGFRB TXK EPHX1 FGFR3 ROR1 ZAP70 FGFR2 MUSK TYRO3

Column: 41467_2025_61560_MOESM3_ESM.xlsx-Supplementary_data_1-Hypoxia_AND_YY1_IP-MS_NOT_TK
Genes (95): LMNA DYNLL1 MAOA SLC25A1 GPI TMPO HK2 EEF1A2 OAT ALDOC ENO2 CBX3 PGAM1 NAMPT CTSB FLOT1 CP ALDOA CAPN1 CSTA KLK3 MIF RGL1 CHMP5 TES ELOVL7 YWHAB TPI1 ANXA5 PLEC CARHSP1 POR CKAP4 PGM1 FKBP2 EBP LTF CDC37 NUP98 PRDX4 PSMA6 STK26 STAT3 TFG DYNC1H1 CKB FSCN1 PGK1 NOMO2 SLC2A1 DNAJB6 GDI1 PFKL HSPA1A TNIK UNC45A ABCB6 OXSR1 GNL1 HEBP2 MARCKS ARG1 S100A10 MT1G P4HA1 CSNK2B PPME1 LDHA PFKP AFG2B AK4 GAPDH BASP1 EIF1B SRSF9 DCPH1 GYS1 DNAJC3 JUP YWHAQ HK1 UBA1 TUBA4A SFXN1 MARCKSL1 USP7 NQO1 RNMT GTF2F1 RBM4 P4HB EMD CALM1 DNAJC7 NFKB2

Column: 41467_2025_61560_MOESM7_ESM.xlsx-Figure_3f-Unnamed_5
Genes (5): ID1 HIF1A YY1 CD274 GAPDH

Column: 41467_2025_61560_MOESM7_ESM.xlsx-S_Figure_1h-Unnamed_1
Genes (21): CLIC1 GPANK1 C2 C6 ARHGEF15 C6orf47 C4A HMX1 TWF1 F3 C3 MAB21L3 ATP5PF C5 DIO2 PLEKHM1 RLN2 ACKR2 BAG6 F2 F5
